Paper: PMC8482591
Source: Rummagene, which extracts columns of genes from supplementary tables. Genes are given as human symbols even where the study used another organism, and not in the table's order.

Column: 12920_2021_Article_1088.nxml--Target_genes
Caption: PCR (qRT-PCR) was performed with the ABI StepOnePlus cycler (Applied Biosystems, USA) in a **1**  The primer sequences of genes in this experimentRRM2AURKBCDK1TIMP1GAPDH
Genes (5): CDK1, AURKB, GAPDH, TIMP1, RRM2
